Paper: PMC11840915 (part 1 of 2)
Gene lists read by software from the paper's tables and supplementary files (Rummagene). Names were converted to human gene symbols, whatever the organism studied; row order is not kept.

Column: DataSheet1.xlsx-mRNA-Unnamed_0
Genes (148): ACADSB, ACTR3B, ADGRD2, AFG2B, AFG3L2, AHCYL1, AK5, AKAP9, AMIGO2, ANKRD17, ANO4, APCDD1, ARFGEF3, ARHGAP10, ARHGAP21, ARID1B, ARL9, ATF7IP2, BAALC, BANK1, BATF3, BNC2, BOC, BRD9, C1D, CBX6, CCDC15, CCDC87, CDK6, CEP57L1, CHMP7, CHRAC1, CLEC2D, CNOT1, COL16A1, COX8A, CPA5, CYBA, DAPP1, DCAKD, DEF8, DHFR, DIAPH1, DLG2, DMAC1, DYNC1I1, ENC1, EZH2, FARSB, FBXO40, FGF5, FLNB, G0S2, GART, GPR20, GSX1, HAUS8, HDAC2, HHAT, HIVEP3, HLA-DRB1, HOXB9, HSDL2, IPO5, IRF3, ISYNA1, KCNJ15, KCNMB4, KIF16B, KLF9, KRT6C, LAIR2, LAMB2, LANCL2, LLPH, LMF1, MBTPS1, MEI1, MKRN2, MRGBP, MRM3, MTRR, MVK, NCAPG2, NDRG3, NDUFAF3, NFE2L3, NFIA, NUP155, NXPE4, PDK4, PHF10, PIGX, PNPLA2, POU2AF1, PRR11, PRRT1, PXYLP1, RABL6, RB1, RNASE8, RNF182, RPAP3, RPL23, RPS6KA3, SCAMP1, SERINC5, SERTAD4, SFR1, SHANK2, SHPK, SLC10A6, SLC16A6, SLC2A1, SLC38A6, SLC39A11, SLC51A, SMOX, SNX30, SPATA20, SPIRE1, STARD13, TBX10, TEX2, TGIF2LY, THUMPD3, TMEM17, TMEM35A, TNFRSF11A, TNNT1, TOR3A, TPPP, TRAPPC5, TTC12, UBE2E3, UBE3D, UCK2, USP20, VCAM1, WDR89, WHR1, WSB2, XPNPEP3, ZDHHC3, ZNF3, ZNF318, ZNF416, ZSCAN10

Column: DataSheet1.xlsx-mRNA_WGCNA--Table_3_The_genes_contained_within_each_gene_module_in_WGCNA_analysis
Genes (555): ABCC6, ABCG4, ABTB1, ACIN1, ACVR1B, ADAM21, ADAM28, ADAM30, ADAM7, ADAMTS10, ADAMTS20, ADCY10, ADORA2A, ADRA1B, AFM, AKAP3, AKAP5, ALG12, ALPP, AMHR2, AMPH, ANGPT4, ANKRD11, ANKRD33, ANXA11, AP1S3, AQP4, ARHGDIB, ARID5B, ARNT2, ARPC1B, ARSL, ART3, ASB10, ASB17, ASB6, ASXL2, ATAD2B, ATAT1, ATP1A4, ATP4A, ATP8B2, AVIL, BBOF1, BCL2L14, BCO1, BDKRB1, BHLHE22, BIN1, BRIP1, BTNL3, C10orf62, C11orf42, C11orf52, C17orf67, C1RL, C1orf105, C6, C6orf118, CA5A, CABS1, CACNA2D1, CACNG6, CACNG8, CALHM3, CALHM4, CARMIL2, CATIP, CATSPERE, CCDC38, CCDC74B, CCER1, CCL16, CCNDBP1, CCNI, CCNL2, CCR10, CCR6, CCSER2, CD247, CD27, CD300E, CD300LB, CD5L, CD84, CD8A, CDC42, CDH23, CEBPD, CELA1, CELF6, CERT1, CFAP100, CFAP53, CFAP58, CFL1, CHFR, CHRM5, CHRNA1, CHURC1, CLCN5, CLDN8, CLEC14A, CNMD, CNTFR, COG1, COL5A3, COX4I2, CPT1A, CRISPLD2, CRYGS, CSMD3, CST5, CTSW, CUL4B, CUX2, CYLD, CYP24A1, CYP26B1, CYP2E1, CYP2S1, CYP3A7, CYP4F11, CYP8B1, CYSLTR2, DACT1, DAOA, DCLRE1C, DEFB125, DENND2A, DHRS7C, DISC1, DNAJB14, DNAJC17, DOT1L, DPP6, DPP7, DRC3, DRD1, DRP2, DUS2, ECEL1, EFS, ELAPOR1, ELMO1, ELMOD1, EMC3, EMID1, EML4, ENPP7, ENTPD2, ENTPD5, EP300, EPC1, EPHB1, EPPK1, ERMN, ESRRA, EVPL, EXOSC10, F7, F8, FADS2, FAM216B, FAM241B, FBXL8, FBXO15, FBXO41, FCRL2, FCRL6, FER1L6, FFAR1, FFAR3, FGD1, FHOD1, FLOT2, FMN1, FN3K, FNDC4, FOXE1, FPR3, FSBP, FTL, FUZ, FZD2, FZR1, GALNT4, GALR2, GDAP1, GDF2, GGN, GGT1, GJA10, GJA5, GJB4, GLRB, GLYATL1, GNAQ, GNG7, GNL3L, GOLGA7B, GOSR1, GPAM, GPR132, GPR173, GPR21, GPR4, GPR55, GPX3, GRHL1, GRIN2C, GRK1, GRK4, GRK6, GSDMC, GSK3A, GSS, H2AC4, H3-3A, HAPLN4, HEPACAM, HLA-G, HOXA2, HOXC8, HOXD8, HP1BP3, HPCAL1, HS6ST3, HSPA12B, HSPB7, HTR5A, ICAM5, IGDCC4, IL13, IL15RA, IL23R, IL27RA, IL5RA, IL7R, INSL5, IRF5, ISLR2, ITGA10, ITIH5, JTB, JUND, KAT8, KATNIP, KCND1, KCND3, KCNH4, KCNH8, KCNIP3, KCNJ8, KCNK6, KDR, KERA, KIAA0825, KIF3B, KIF5A, KIF9, KIFC3, KITLG, KLF14, KLF15, KLHL38, KLK5, KLK6, KLK8, KRT35, KRT6A, KRT6B, KRT76, KRTAP19-3, KRTAP4-3, L3MBTL3, LAGE3, LBP, LCE3C, LIMK1, LMF1, LPAR4, LRFN2, LRP1B, LRRC8C, LRRN4, LTK, MAFK, MAGEA1, MAP2K3, MAP2K7, MAP6, MAPK15, MAPK8IP1, MAS1, MCHR1, MCOLN3, MED25, MED9, MEFV, MEGF10, MIA2, MMD2, MRPL24, MS4A12, MST1R, MTERF1, MTF1, MTMR4, MTSS1, MUC15, MUC2, MXD1, MYCBP2, MYEOV, MYF5, MYF6, MYNN, MYO7A, MYOG, MYRFL, MYT1, NACC1, NAGPA, NAT16, NAT2, NCOR2, NDE1, NEFL, NEUROD6, NFASC, NKIRAS2, NKX6-2, NLRP1, NLRP5, NMUR1, NOBOX, NOSIP, NOXO1, NSG2, NTSR1, ODAD4, OR13A1, OR1B1, OR2Y1, OR4C3, OR4C46, OR4D6, OR51E2, OR52W1, OR5B2, OR5B3, OR7A5, OR8D2, OR9G9, OSBPL10, OTOR, OXCT2, PADI2, PAMR1, PAOX, PAPOLG, PAPSS2, PARD6A, PARVB, PAX7, PBOV1, PBX4, PCDHGA11, PCDHGB7, PCGF5, PDAP1, PDE6C, PDLIM2, PDPK1, PDS5B, PGCKA1, PHC2, PHF12, PINK1, PINX1, PIWIL2, PKLR, PKP4, PLA2G12B, PLCB3, PLCZ1, PLXDC1, PMM2, POFUT4, POPDC1, POU2F2, PPM1F, PPP1R13B, PPP1R27, PREX1, PRKCI, PRR12, PRR13, PRR7, PSG1, PSTK, PTGER4, RAB33A, RAB3IL1, RAC3, RAD17, RAI1, RAMP1, RARA, RCE1, RDH12, RDM1, REG1B, REL, REM1, RESP18, REXO1, RFX6, RHBDL2, RNF157, RNF166, RP9, RTN2, RUFY3, SACK1F, SALL1, SBNO1, SCO2, SELPLG, SEMA6C, SFTPA2, SFTPC, SGCG, SH2D6, SH3GL2, SHISAL1, SHROOM3, SLC14A2, SLC20A2, SLC25A2, SLC25A47, SLC27A6, SLC35F3, SLC52A3, SLC5A8, SLC6A11, SLC6A5, SLC7A9, SLCO1B3, SLCO1C1, SNAP91, SOCS2, SOX15, SPACA1, SPATA31G1, SPATA4, SRPK3, SRSF12, SSX2, ST13, STAT3, STKLD1, STX5, SYCN, SYCP2L, SYDE2, SYK, SYNE2, SYT11, SYT2, TBX19, TCF19, TCF25, TEC, TEX29, TGFB2, TGFBR2, TLR7, TLX3, TMC6, TMCO4, TMEM139, TMEM14A, TMEM185B, TMEM268, TMEM65, TMEM74B, TMPRSS11B, TMPRSS12, TMT1B, TNFRSF10A, TNFSF14, TNIP3, TNNC2, TNNI1, TOB2, TRARG1, TREM1, TRIM55, TRIM56, TRIML1, TROAP, TRPV2, TSC1, TSPEAR, TSPYL6, TSSK3, TUBA4B, UBA52, UBE4A, UBQLN3, UCMA, UGT8, UPK3A, USP2, USP21, USP29, USP9Y, VEGFD, VN1R4, VNN2, VSIG2, VSIR, VWCE, WBP2, WNT16, WNT8A, XKR6, YAF2, YLPM1, YY1AP1, ZBED2, ZBTB3, ZBTB34, ZC3H18, ZCCHC7, ZER1, ZFAND2A, ZMAT2, ZNF10, ZNF211, ZNF234, ZNF280C, ZNF282, ZNF345, ZNF367, ZNF385A, ZNF385B, ZNF496, ZNF532, ZNF57, ZNF582, ZNF704, ZNF831

Column: DataSheet1.xlsx-mRNA_WGCNA--Unnamed_2
Genes (609): ABHD17B, ABTB3, ACAD11, ACADM, ACER2, ACHE, ACKR5, ACP3, ACP5, ACR, ACTL7B, ACTR1B, ADAMTSL2, ADCYAP1R1, ADGRG7, ADGRL1, ADH7, ADI1, AGL, AGPAT5, AGXT2, AHDC1, AHSA1, AHSP, AK3, AK8, AKAP14, ALKBH3, ALPL, AMT, ANKFY1, ANKRD29, ANKRD50, ANKRD7, ANXA2, APEX2, APOBEC1, APOL1, AQP7, ARB2A, ARFIP1, ARFIP2, ARMC1, ARMC10, ARMC2, ARPC4, ARRDC2, ARSA, ATP5IF1, ATP6V0C, ATP6V1C2, ATP6V1G2, ATP7B, ATXN7L2, AUTS2, AWAT1, B9D1, BAG6, BARX2, BCAS4, BCR, BEND2, BEND7, BEX5, BNIPL, BPGM, BPIFA1, BRD2, BRME1, BSG, BTBD1, BTN3A2, C14orf119, C19orf25, C1orf115, C22orf31, C4orf36, C7orf33, CA1, CACNA1B, CACNA1S, CACNA2D2, CACNG4, CALB2, CALCA, CALML6, CARD10, CASQ2, CASS4, CASZ1, CAV3, CCDC73, CCDC82, CCDC89, CCDC97, CCL25, CCM2L, CD19, CD1B, CD244, CD276, CD53, CDAN1, CDC42EP4, CDC45, CDK15, CEACAM16, CEACAM6, CEP85, CFAP57, CFC1, CHAC2, CHAD, CHCHD7, CHP2, CHRD, CHRNA2, CIART, CIMAP1D, CKMT1B, CLN8, CLRN1, CMTM1, CNGA3, CNGB1, CNN1, CNST, CNTN3, COL14A1, COL1A1, COMMD4, COPS7B, COQ2, CPB1, CPSF4, CPXCR1, CRACR2A, CRHBP, CROT, CRYAB, CSDC2, CSF2, CST9, CTAGE1, CTBP2, CTSK, CUBN, CXorf58, DAGLA, DAGLB, DBNDD1, DCUN1D1, DCUN1D5, DDC, DDIT4L, DDX53, DECR2, DEFB106B, DEFB107B, DEFB118, DENND2D, DEPDC1, DGKG, DGKZ, DHRS3, DIAPH1, DIO2, DIPK1B, DIRAS2, DISP2, DLX6, DNAJB8, DNAJC19, DOK1, DPH5, DPPA4, DTWD2, DYNLRB1, EDIL3, EDN3, EFNB3, EGFLAM, EID1, EIF5A, ELOVL1, EMC8, EMC9, ENOSF1, EOGT, EPB41L3, EPHB2, EPX, ERAS, ERGIC3, EVI5L, F8, F9, FAM131B, FAM162A, FAM217B, FAM241A, FAM24B, FAM76A, FANCD2OS, FARP1, FASLG, FAXDC2, FBP1, FBXL6, FBXO30, FBXO31, FBXO40, FBXO9, FCGRT, FCN2, FGFBP1, FGFBP2, FHIP1B, FLAD1, FN1, FNBP1, FNDC11, FOXK1, FOXL2, FOXO4, FRMD5, FSD1L, FSHR, FURIN, FUT7, GABPA, GABRB1, GABRG1, GABRG2, GABRP, GAD1, GADD45GIP1, GFPT1, GFRA2, GHRL, GIMAP4, GIMAP6, GJC1, GJD4, GLMP, GLP2R, GNA11, GNE, GP1BA, GPAT4, GPD1L, GPD2, GPR135, GPR148, GPR15, GPR32, GPRASP1, GPX1, GRIK2, GRM7, GSDMB, GSDME, GTSF1L, GUCD1, GUCY1A1, GUCY2D, GYPB, GYPC, GYS2, H1-6, H2BC13, H3C11, H4C1, H4C13, H4C8, HADH, HAPLN3, HBD, HBM, HCRT, HDAC10, HDX, HEMGN, HERC2, HERC6, HGF, HIGD1B, HIPK1, HMGCL, HMGCLL1, HORMAD2, HS3ST2, HSPB9, HTR3D, HTR4, HYLS1, ICOS, IDNK, IFNA14, IFNA5, IFNK, IFT25, IFT43, IGFL2, IKZF4, IL17B, IL1RAPL1, IL22, IL3, IL36G, INIP, IPMK, ITIH1, JHY, JMJD4, KCND2, KCNIP2, KCNK17, KCNS1, KCNU1, KCTD15, KCTD17, KIF2B, KLB, KLF4, KLRD1, KRT13, KRT16, KRT31, KRTAP13-2, KRTAP19-6, KRTAP22-1, KRTAP5-8, KXD1, LCOR, LDB3, LGI4, LGR5, LHB, LIN7B, LINGO4, LLPH, LMO7, LNPK, LONP2, LPCAT2, LRFN3, LTAP1, LTC4S, MAGEE1, MAMDC4, MAP3K9, MAT1A, MCM9, MCUR1, MEP1B, METTL25B, MGAT5, MIMS2, MIX23, MMP11, MMRN1, MOGAT2, MPC2, MROH7, MROH8, MSX1, MYBPC2, MYDGF, MYL4, MYO18B, NAV2, NDNF, NDOR1, NDST1, NEB, NECTIN2, NGDN, NKX2-5, NOS1AP, NPBWR2, NPPA, NPY2R, NR4A2, NREP, OBSCN, OC90, OLIG2, OOSP2, OPCML, OPTN, OR13C8, OR1F1, OR2A12, OR2A2, OR2AG2, OR2G3, OR3A1, OR3A3, OR4B1, OR4F3, OR51E1, OR52A1, OR52B4, OR5A1, OR5B17, OR6B1, OR6C2, OR7A17, OR8U1, OTC, OTOA, OTOS, OTUD7B, P2RX2, PANX2, PARP15, PCED1B, PCIF1, PCSK1, PCYT1B, PDE9A, PDHA2, PDPN, PDSS2, PDZD7, PGBD4, PI4K2A, PIAS3, PIM1, PIP4K2A, PKP1, PLA2G15, PLEK2, PLEKHA7, PMFBP1, PNLIPRP1, PNPLA5, POPDC2, PORCN, POU4F2, POU6F2, PPIL4, PPP1R15A, PPP1R1B, PRDM15, PRICKLE4, PRSS33, PRX, PSEN1, PSG6, PTGDR, PTH2R, PTPN7, PTPRU, PYY, RBSN, RCN3, RETNLB, RHOXF1, RIN1, RND2, RNF170, RNF181, RNF220, RNF8, RPIA, RRM2, RSPH10B, RSPO3, RUMY4, RXRB, SACK1B, SAXO4, SCGB1A1, SCUBE1, SDS, SERINC4, SERINC5, SFT2D3, SH2D2A, SHBG, SHROOM1, SIT1, SIX3, SLC22A17, SLC22A6, SLC25A1, SLC25A29, SLC25A39, SLC28A2, SLC35G1, SLC44A2, SLC4A1, SLC4A10, SLC67A1, SLC6A18, SLC6A8, SLC75A1, SLC7A4, SLCO2B1, SLCO5A1, SLFN5, SMAD5, SNCA, SNCB, SOCS3, SOX13, SPACA5B, SPATA33, SPINK5, SPINK6, SPO11, SSTR5, STAC, STAC2, STRADB, STXBP4, SULF1, SULT1A1, SULT2B1, SUMO3, SV2B, SYNGR4, TAFA1, TAS2R14, TAS2R9, TATDN3, TBATA, TBP, TBXA2R, TCAIM, TDO2, TEKT1, TEKT2, TESC, TEX26, TEX35, TFEB, TFR2, TGFBRAP1, TKFC, TLE5, TM4SF18, TMC2, TMEM121, TMEM132C, TMEM132D, TMEM145, TMEM217, TMEM243, TMEM52B, TMEM61, TMEM67, TNFRSF6B, TNRC18, TNS1, TOLLIP, TOP6BL, TP63, TP73, TPCN2, TPD52, TPGS1, TPPP3, TPSD1, TRAF6, TRAPPC14, TRIM58, TRMO, TSHR, TSPAN1, TSPAN5, TSPAN8, TSTD2, TTC16, TTC39B, TTLL10, UBTF, UGT3A2, UNC5B, UNKL, UPP2, USP54, VCF1, VCPIP1, VIP, VPS37C, VSTM4, VWA3A, WBP1, WHAMM, WNT3, WNT7A, ZBTB47, ZFP41, ZNF296, ZNF366, ZNF385D, ZNF420, ZNF444, ZNF479, ZNF488, ZNF491, ZNF536, ZNF579, ZPBP, ZPLD1, ZSWIM4

Column: DataSheet1.xlsx-mRNA_WGCNA--Unnamed_4
Genes (686): A1CF, ABCC5, ABCD3, ABHD13, ABHD16A, ABHD2, ACAA1, ACAP1, ACSBG1, ACTR3, ADAM17, ADCY4, ADGRE3, ADRA1A, ADRA1D, AHCTF1, AIF1, AKAP6, ALOX12, ALPK1, AMD1, ANKRD13A, ANKRD34A, ANKRD39, ANKRD49, ANTKMT, ANXA1, ANXA3, AOAH, AOC3, APH1B, ARG1, ARGLU1, ARHGAP15, ARHGAP42, ARHGEF1, ARID4B, ARPC2, ARPC3, ARPC5, ASB1, ASB5, ASPHD2, ATG2A, ATG3, ATL1, ATP2B1, ATP6V0B, ATP6V0E1, AVL9, B2M, B4GALT5, BABAM2, BANP, BBC3, BCL3, BCL6, BCLAF1, BEST1, BLNK, BMP2K, BMX, BNIP2, BRD10, BTNL8, C11orf68, C1orf56, C8B, C9orf72, CAB39, CALHM6, CAMK2B, CAMP, CAMTA2, CAPZA1, CARD8, CARS1, CASC3, CASP10, CBX4, CCDC28A, CCR1, CCR7, CCS, CD101, CD163, CD180, CD300LF, CD302, CD40LG, CD46, CD55, CD58, CDKN1B, CEACAM8, CELF2, CEP350, CERK, CFAP92, CGB7, CGGBP1, CHMP2A, CHMP4C, CHST15, CHSY1, CKLF, CLC, CLEC12A, CLEC1A, CLEC2B, CLEC4A, CLEC4D, CLEC7A, CLIC1, CLK4, CLMN, CLTCL1, CMTM2, CMTM6, COL15A1, COL9A2, CPA2, CPD, CPVL, CRBN, CREBBP, CRHR1, CRTC2, CSGALNACT1, CST7, CSTA, CTDP1, CXCL1, CXCL11, CXCL12, CXCL8, CYP1B1, CYRIA, DAAM2, DAXX, DDX59, DEFA4, DENND10, DENND1C, DENND3, DENND4B, DEPDC7, DGKD, DMXL1, DNAAF11, DNAJC3, DNASE1L1, DNM3, DOC2A, DOCK11, DPEP3, DRC1, DYNLT1, DYRK1A, E2F3, ECHDC3, EDN2, EFHC2, EIF1B, EIF4EBP2, EIF5, ELN, ERCC5, ERGIC2, ERICH1, ESAM, ESPN, EVI2A, EXOC1, EXOC6, EZH1, F5, FABP7, FADD, FAM117A, FAM170B, FAM174A, FAM32A, FAM3B, FAM8A1, FBXL3, FBXO11, FBXO33, FBXW7, FCGR3B, FCHSD1, FGF18, FGF7, FIG4, FKBP5, FLNC, FLOT1, FLRT1, FOXN3, FOXO1, FOXP1, FRK, GAA, GAB2, GABARAPL1, GABRR1, GALNT1, GAS7, GATA1, GCNT1, GFOD1, GHRHR, GIMAP7, GLCCI1, GLIPR2, GLRX, GLUL, GMFG, GMPR2, GNGT2, GOLPH3, GPR119, GPR137, GPR141, GPR160, GPR183, GPR34, GRAMD1C, GRM4, GSK3B, GZF1, GZMK, H2BC5, H3C10, H3C3, HAVCR2, HBP1, HCRTR1, HDAC4, HEBP2, HECW2, HELQ, HEXD, HEXIM1, HIVEP1, HOPX, HRAS, HSPA1L, IBA57, IDI1, IFFO1, IFITM1, IFNAR2, IFT80, IGFBP5, IGSF6, IK, IL10RB, IL18R1, IL18RAP, IL1R2, IL1RN, IL6R, ING1, INTS7, IPCEF1, IQGAP2, IRAG1, IRAK4, ISL2, ITGB8, ITPR1, IVNS1ABP, JDP2, JMJD1C, JMJD6, JRK, KARS1, KATNA1, KATNAL1, KATNBL1, KBTBD11, KBTBD4, KCNE3, KCNJ12, KCNJ2, KCNK12, KCNMA1, KCNMB1, KCNN2, KCNT1, KCTD12, KDM3A, KIR3DL3, KLF6, KLHDC8B, KLHL21, KLHL6, KLHL8, KLK4, KLRB1, KLRC4, KLRF1, KMT2A, KMT2E, KPNA4, KRT23, KRT83, KRTAP16-1, KRTAP2-1, KSR2, LAMP1, LASP1, LAX1, LBR, LCN1, LCP1, LETM1, LGALS12, LGALS8, LGI3, LILRB2, LIMD2, LIPG, LLGL1, LPCAT3, LPIN2, LRP2, LRP5, LRRC17, LRRC37B, LRRC51, LRRC75A, LRRK1, LSMEM1, LTBR, LY86, LY96, MAB21L2, MACIR, MAEA, MAGEA12, MAGEB4, MAK, MAML3, MAN2A2, MAN2B2, MAP1A, MAP2K2, MAP2K6, MAP3K2, MAPK11, MARF1, MAST4, MBOAT7, MCEMP1, MDFIC, ME1, MEA1, MED28, MEI1, MEST, MGAM, MGP, MORC2, MOV10L1, MPZL1, MRFAP1L1, MROH6, MRPL46, MRTFA, MSI1, MT-CYB, MT-ND2, MT-ND3, MT1M, MTMR1, MTMR14, MTMR6, MYBPC3, MYH11, MYOZ2, N4BP2L1, NADSYN1, NASP, NBEAL2, NCOA4, NDUFA2, NDUFB3, NECAB3, NHSL3, NIBAN1, NINJ2, NIPAL3, NMRK1, NNT, NOAZFP, NOL10, NPC2, NPHS1, NPVF, NPY5R, NRG1, NSMCE2, NT5C2, NTF4, NUDT16, NUDT16L1, NUTM2D, NYX, OLFML2A, OPRPN, OR10A5, OR10V1, OR1A2, OR1G1, OR2Z1, OR4D1, OR4D10, OR4K1, OR51A7, OR5P2, OR5P3, OR6C6, OR6C65, OR9G4, OVGP1, PABIR1, PADI3, PAGE5, PALM, PALMD, PARL, PARP8, PAXIP1, PCGF3, PCGF6, PCK1, PCK2, PCSK5, PELI2, PF4, PFN1, PHF11, PHLDA2, PHOSPHO2, PHYHIPL, PIGY, PIK3IP1, PITPNM1, PKD2L1, PKN2, PLD2, PLEKHF2, PLIN1, PLIN3, PLK2, PLXDC2, PLXNA4, PNMA1, POLDIP3, PPBP, PPM1A, PPP1CB, PPP1R12C, PPP1R18, PPP1R1C, PPP1R3C, PPP2R2D, PRAP1, PRKCQ, PRKDC, PRM2, PROK2, PRPF19, PRPS1L1, PRUNE2, PSAT1, PSD2, PSMC3IP, PSMD13, PSMD4, PSME4, PTAR1, PTCHD3, PTEN, PUS10, PXYLP1, QKI, RAB1B, RAB33B, RAB4B, RAB5IF, RAB7B, RALGAPA2, RAPGEF3, RASA3, RBM12, RBM41, RDH5, RELCH, RESF1, RFLNB, RGMA, RGS10, RGS18, RGS22, RGS7BP, RIOK3, RNASE7, RNASEH2B, RNF113B, RNF114, RNF135, RNF151, RNF212, RNF6, RNPEP, RPS19BP1, RRM2B, RSAD2, RTF2, RUFY1, RUNX3, RUVBL1, S1PR4, SAP30BP, SCLT1, SCML4, SDR9C7, SEC16A, SEL1L, SEMA4G, SEMA5B, SERINC2, SETD2, SFMBT1, SGCD, SGO1, SH3KBP1, SHISA5, SIPA1L3, SIRAL2, SLC10A2, SLC20A1, SLC27A3, SLC2A3, SLC31A2, SLC35E3, SLC35F2, SLC37A2, SLC49A4, SLC71A1, SLC7A13, SLC9A9, SLCO6A1, SMURF1, SMURF2, SNX12, SNX25, SOD1, SORL1, SP100, SPATA16, SPATA19, SPATS1, SPIDR, SPIN1, SPOCK2, SPRR3, SPTBN2, SRRM2, ST6GALNAC2, ST7, STAG2, STN1, STOX2, STRC, STXBP1, SULF2, SULT1B1, TAAR8, TAB1, TAGLN, TANC1, TAOK3, TAS2R40, TBC1D10A, TBC1D10B, TBC1D10C, TECPR2, TEKT5, TEPSIN, TFAP2B, TFAP4, THAP11, THEMIS2, TIGIT, TKT, TKTL1, TKTL2, TLCD5, TLR2, TLR4, TLR5, TM4SF4, TMBIM1, TMCC3, TMEM132E, TMEM140, TMEM154, TMEM167B, TMEM202, TMEM31, TMEM39A, TMSB4X, TNFSF8, TNIP2, TNNT1, TOM1, TP53INP1, TPK1, TPST2, TRAF5, TRAT1, TREM2, TRIM38, TRIM39, TRIM47, TRIM59, TRIM68, TRMT10C, TRMT112, TRMT2A, TRMT2B, TSEN54, TSGA13, TSNAXIP1, TSPYL2, TTBK2, TTC22, TTC27, TTC5, TTLL11, TTLL5, TUBA8, TUBGCP6, TUT1, TXNL4B, UBE2G2, UBE2W, UBXN7, UGT2A1, UGT2B15, UGT3A1, ULBP3, UNC50, USF3, USP13, USP19, USP4, USP6NL, VCPKMT, VEGFC, VIT, VNN1, VPS45, WARS1, WBP4, WDR1, WDR26, WDR37, WDR45, WDR70, WFDC10B, WIPI1, WWP1, ZNF117, ZNF214, ZNF33A, ZNF33B, ZNF511, ZNF524, ZNF71, ZNF83, ZSCAN32

Column: DataSheet1.xlsx-mRNA_WGCNA--Unnamed_6
Genes (762): AANAT, ABHD17A, ABHD5, ACAP2, ACER3, ACTN1, ACTR2, ACVRL1, ADAP1, ADD3, ADGRE1, ADGRE2, ADGRF5, ADGRG5, ADM, AGO4, AIM2, AKAP17A, AKTIP, ALOX5, ALOX5AP, AMN1, ANKRD22, ANKRD30A, ANTXR2, APBB1IP, APOBR, AQP9, ARAP2, ARFRP1, ARHGAP1, ARHGAP4, ARHGAP9, ARHGEF6, ARID4A, ARL11, ARRDC5, ASGR2, ATG7, ATOSA, ATP9A, B3GNT5, B9D2, BACH1, BASP1, BATF, BCDIN3D, BCORL1, BFAR, BICD2, BICRA, BID, BLK, BMAL1, BOD1L1, BPI, BTK, C11orf21, C16orf54, C1orf52, C1orf94, C6orf89, CA4, CADM3, CALCOCO2, CALM1, CAMK1D, CAMKK1, CAMLG, CAPG, CARD6, CCDC17, CCDC9, CCL26, CCL28, CCPG1, CCR2, CCRL2, CD1D, CD300C, CD33, CD74, CD79A, CD82, CD93, CDA, CDH10, CDH16, CDKN2D, CDO1, CEACAM1, CFAP45, CH25H, CHIC2, CHIT1, CHST11, CHST13, CHST2, CKAP4, CLEC10A, CLEC1B, CLEC4E, CMTM3, CNEP1R1, CNR1, CPNE1, CR1, CREB5, CSF2RA, CSF3R, CSGALNACT2, CSK, CTBS, CTDSP1, CTDSP2, CTRL, CTSA, CTSB, CTSZ, CXCR2, CXCR4, CYB5R4, CYBC1, DAPK2, DAPP1, DBNL, DCTN4, DDAH2, DEDD2, DHRS13, DHRS9, DICER1, DMXL2, DNM2, DOCK8, DOK2, DOK3, DPEP2, DPPA5, DRAM1, DRAM2, DSC2, DSE, DYSF, E2F2, ECT2L, EFHD2, EHBP1L1, EHD1, EIF4E3, ELANE, ELF2, ELF4, EMB, EMILIN2, ENTPD1, EPS8L3, ERP44, ETV6, EVI2B, F11R, FADS3, FAM193A, FAM20A, FAM217A, FAS, FBLIM1, FBXL5, FBXO6, FCAR, FCRL1, FEM1C, FERD3L, FERRY3, FFAR2, FGD3, FGD4, FGFR1OP2, FGL2, FLI1, FLVCR2, FYRD1, GADD45B, GALNT14, GAPDHS, GAPVD1, GASK1B, GATA4, GCA, GCM2, GDE1, GDF10, GGNBP2, GHR, GHRH, GIMAP1, GIMAP2, GIMAP5, GIT2, GJA4, GMIP, GNB5, GNG2, GNG8, GNGT1, GNLY, GNS, GPR137B, GPR18, GPR65, GPR84, GPSM3, GRAP2, GSPT2, GSTK1, GYG1, H2AC18, H2AC20, H2BC9, H4C5, HAL, HBA1, HBA2, HBEGF, HCLS1, HCST, HECA, HIP1, HLA-DMB, HLA-DPA1, HLA-DPB1, HLA-DRA, HLA-DRB5, HLA-F, HLX, HMOX1, HPGD, HPR, HPS1, HSPBAP1, HVCN1, ICAM2, ICAM3, IDS, IFITM2, IFRD1, IGSF10, IKBIP, IL27, IMPDH1, INKA2, IQGAP3, IRAK3, IRX1, ITGAX, ITGB2, ITGB3, ITPK1, JAK2, KAT6A, KDM3B, KDM4B, KIAA0319, KLF13, KLF2, KLHL2, KRTAP20-1, KRTAP6-1, LACTB, LAIR1, LATS2, LCN2, LCP2, LILRA2, LILRA3, LILRA5, LILRB1, LILRB3, LIMK2, LIN7A, LPAR6, LPGAT1, LRPAP1, LRRC38, LRRFIP2, LRRIQ1, LRRN1, LRRTM4, LST1, LTB4R, LY75, LYSMD2, LYST, LYZ, MAEL, MAFB, MANBA, MAP2K4, MAP3K11, MAP3K14, MAP3K5, MAP7D1, MAPK14, MAPKAPK3, MARCHF2, MAST1, MAX, MBD2, MBD4, MBNL1, MBOAT1, MBOAT2, MCM7, MED11, MED29, MEF2A, MEF2C, MEGF9, METTL9, MFSD1, MID1IP1, MIGA2, MIOX, MKNK1, MLKL, MLLT6, MLX, MMP25, MMP8, MNT, MNX1, MOB1A, MON1A, MPL, MS4A14, MS4A4A, MS4A6A, MSL3, MSRA, MT1HL1, MTDH, MTHFS, MTIF3, MTMR11, MTURN, MYCBP, MYD88, MYH9, MYL6, MYO1F, NABP1, NAIP, NAMPT, NARF, NCF4, NCK2, NDEL1, NDRG4, NDST2, NELL2, NEUROD4, NFATC1, NFE2, NFIL3, NFKBIA, NFKBIZ, NIN, NIPA1, NLRC4, NLRP3, NLRX1, NMI, NOD2, NPEPL1, NR2E1, NRG4, NRGN, NSMAF, NT5C3A, NTF3, NUFIP2, NUMBL, NUP214, OAZ2, OGA, OLAH, OLIG1, ONECUT2, OR5M1, OR6X1, ORMDL1, OS9, OSBPL11, OSCAR, OSER1, OSM, OTUB1, OTULIN, OTULINL, P2RX1, P3H2, PAG1, PAIP2, PAK2, PAQR6, PAQR8, PARP4, PBX2, PBXIP1, PCDHB5, PCMTD1, PCTP, PDE1B, PEF1, PEX10, PEX2, PFKFB4, PGAP6, PGLYRP1, PGM2, PGS1, PHF20, PHF20L1, PHF23, PHF3, PHYKPL, PIK3C2G, PIM2, PIM3, PITPNA, PJA2, PKNOX1, PLA2G7, PLAC8, PLAC8L1, PLAGL1, PLCB2, PLEKHO1, PLP2, PLXNB1, PNPLA6, PNRC2, POFUT3, POLR2A, POR, POU3F2, PPIE, PPM1J, PPP1R12B, PPP1R21, PPP1R3B, PPP2R3C, PPP2R5A, PPP2R5C, PPP3CA, PPT1, PRKAG2, PRKCB, PRKCZ, PRPF38B, PRR16, PSRC1, PSTPIP1, PSTPIP2, PTCRA, PTGS1, PTGS2, PTPN18, PTPN22, PTPN4, PTPRC, PTPRN, PXK, PYCARD, PYGM, PYROXD1, QSOX1, QTMAN, RAB11FIP4, RAB18, RAB27A, RAB31, RAB32, RAB8B, RABAC1, RABGEF1, RAC2, RAP2C, RAPGEF6, RASA2, RASGRP4, RASSF2, RASSF4, RASSF5, RBM22, RBMS1, RBP7, RCOR3, RELT, REM2, RETN, RETREG2, RFX1, RFX2, RGL4, RGS2, RGS9, RHOU, RIPOR2, RLBP1, RNASE2, RNASE3, RNASEL, RNF111, RNF13, RNF141, RNF4, RPGR, RPN1, RPS11, RPS6KA5, RSBN1L, RSPH6A, RSRP1, RUBCN, S100A1, S100A11, S100A4, S100A6, S100A9, S100P, SACM1L, SAMD12, SAMD14, SAMD9, SAMHD1, SAMSN1, SAP30L, SAT1, SATB1, SDF2, SELL, SELP, SEMA4D, SENP7, SEPTIN5, SERF2, SERGEF, SERPINB1, SERTAD2, SESN2, SETD1B, SF3A1, SF3B1, SGK3, SGTB, SH3BGRL, SH3BGRL3, SH3BP2, SH3BP5, SH3GLB1, SH3TC1, SHOC2, SIGLEC5, SIGLEC9, SIM2, SIN3B, SIPA1, SIPA1L1, SIPA1L2, SIX6, SKP1, SLA, SLC11A1, SLC15A3, SLC15A4, SLC16A5, SLC19A1, SLC22A15, SLC22A3, SLC25A28, SLC25A44, SLC32A1, SLC35A1, SLC35A2, SLC35A5, SLC36A1, SLC36A4, SLC37A3, SLC39A3, SLC40A1, SLC46A3, SLC66A3, SLC9A8, SLCO3A1, SLU7, SMAD4, SMCHD1, SMOC2, SMPDL3A, SNAP23, SNX10, SNX17, SNX18, SNX3, SOD2, SP110, SPG11, SPPL2A, SPRYD4, SPSB3, SQOR, SRA1, SRGN, STAB1, STAT4, STAT5B, STAT6, STK17A, STK17B, STK32A, STK4, STMN4, STOM, STX11, STX1B, STX7, STXBP2, SULT4A1, SUMF1, SUPT4H1, SUSD3, SYNE1, SYNE3, SYNPO, TAB2, TARP, TAX1BP1, TBC1D2, TBC1D3C, TBC1D8, TBKBP1, TBX21, TBXAS1, TCEA3, TCIRG1, TCN1, TDP2, TDRD9, TENT5D, TFE3, TGOLN2, TIMP1, TIMP2, TLN1, TLR1, TLR10, TLR6, TM2D3, TMC1, TMEM120A, TMEM121B, TMEM174, TMEM176B, TMEM33, TMEM40, TMEM71, TMEM88, TMT1A, TNFAIP6, TNFRSF10C, TNFRSF17, TNFRSF1A, TNFRSF25, TNFSF10, TNFSF13, TNFSF13B, TNFSF4, TOPORS, TOR4A, TOX4, TP53I3, TPD52L2, TPO, TPP1, TPT1, TRA, TRAF3IP3, TRAFD1, TRDMT1, TREML1, TRIB1, TRIM21, TRIM25, TRIM8, TRPM2, TSEN34, TSHZ3, TSPAN2, TTC13, TUBA1A, TXK, TYK2, TYROBP, UBAP1, UBE2B, UBE2R2, UBLCP1, UIMC1, UPF2, USB1, USP15, USP3, USP33, VASP, VAV3, VDR, VHL, VMP1, VPS28, VPS35, VPS37B, VPS4B, VPS9D1, WAPL, WAS, WDR62, WDTC1, WSB1, XPC, YPEL5, YTHDC1, YTHDF3, ZBTB1, ZBTB11, ZBTB48, ZC3H12A, ZC3H7A, ZDHHC17, ZDHHC2, ZFTRAF1, ZFYVE16, ZHX2, ZMPSTE24, ZMYM2, ZNF148, ZNF185, ZNF223, ZNF267, ZNF281, ZNF292, ZNF311, ZNF319, ZNF350, ZNF354A, ZNF438, ZNF443, ZNF516, ZNF641, ZNF646, ZNF671, ZSCAN16
